Gene lists read by software from the paper's tables and supplementary files (Rummagene). Names were converted to human gene symbols, whatever the organism studied; row order is not kept.

Genes (12): ABCC5 ALDH9A1 CDH13 CMIP COL5A3 HGSNAT JHY KCNN3 MIGA1 MOV10L1 RBFOX3 ZNF568
Column: 41587_2023_2024_MOESM3_ESM.xlsx-SuppTable14-Unnamed_7

Genes (133): ABAT ABCB11 ANKRD11 ARHGAP35 ARX ASCC1 ATP6AP2 ATP8A2 AUTS2 B3GALNT2 BCAS3 BCL11A BCOR BRF1 BRSK2 CACNA1B CACNA1C CACNB4 CASK CCBE1 CD151 CDC42BPB CDH1 CDKL5 CEP104 CERT1 CHM CIC CNKSR2 COL18A1 COL27A1 COL4A1 COL4A2 COL4A3 COL6A1 CRELD1 CRPPA CTDP1 CTNND2 CUX1 DCC DDC DDR2 DDX3X DMD DYNC2I1 EDNRA EIF2S3 ELN ETHE1 FAM20C FLT4 FREM1 GABRB3 GK GNAQ GOT2 GPC6 GRHL3 GRID2 HGSNAT HIVEP2 HNRNPH2 IL1RAPL1 KCNB1 KCNJ6 KCNN3 KIF1A KLHL15 KLHL40 KMT2C LAMA2 LARGE1 LINGO1 LMX1B MAGI2 MAN1B1 MAPRE2 MBD5 METTL23 MSL2 MYT1L NDUFB7 NHS NRXN3 NYX ORC4 OTC PAH PCCA PCDH19 PCNT PDHA1 PIEZO2 PKHD1 PLP1 PMS2 POLA1 PTCHD1 PXDN RNASEH2A RPS6KA3 SCAPER SEMA3A SHROOM3 SIL1 SMOC2 SMS SOX5 SPECC1L SRP54 SRPX2 SYT1 TBCD TCF4 TERT TIMM8A TMEM114 TNRC6B TOP3A TP73 TRAPPC12 TRAPPC9 TRIO TRPV3 TSPAN7 TTN UBA5 USP9X VPS53 WDR37 ZBTB20 ZFHX3
Column: 41587_2023_2024_MOESM3_ESM.xlsx-SuppTable15-Curated_list_fo_the_2_856_mosaic_SVs_that_overlapped_with_1_176_genes_including_some_that_are_related_to_the_brain_and_its_development

Paper: PMC11217151
